Paper: PMC12596463
Source: Rummagene, which extracts columns of genes from supplementary tables. Genes are given as human symbols even where the study used another organism, and not in the table's order.

Column: CEO-53-967-s001.xlsx-Subretinal_Humans-Transgene
Genes (6): CHM, CNGA3, CYP4V2, GUCY2D, RPE65, RPGR

Column: CEO-53-967-s001.xlsx-Subretinal_Animals-Transgene
Genes (8): CNGA3, CNGB1, CNGB3, LRIT3, PDE6A, RPE65, RPGR, XIAP
